Paper: PMC12284168
Source: Rummagene, which extracts columns of genes from supplementary tables. Genes are given as human symbols even where the study used another organism, and not in the table's order.

Column: 41598_2025_12415_MOESM3_ESM.xlsx-Venn_diagram_Fig_1C-SUM149_G4_by_MDA-MB-468_G4
Genes (359): DUSP5 DPH6 ZP3 KPNA7 CCL20 CXCL11 CLEC12B ADRB2 GPHN PDE8B PPP2R3A PDLIM1 MBOAT2 FBXL4 KLF11 PROM2 PIP4P2 ANKRD36 TANK TTC8 EEFSEC MYO1C FHIP1A CREB3L2 ERP27 RMDN1 RBM18 CCN3 TANC1 PTGS1 XRN1 H3C1 SLC10A7 MICU1 ELOVL4 HADHA FOXD4 IL33R EXOC4 FBXW10 LYPD3 FAM120C ZKSCAN3 PRR14L NEK9 ARHGAP31 PLA2G12A MEAK7 MYH15 SLC39A11 PKP4 DNAJC1 FTO GRIP1 NWD1 STEAP3 NR4A2 BDP1 IFIT3 ERBIN PPM1B MRPS28 NTAN1 COP1 RIT1 MTRES1 PRXL2C SLC20A1 ALS2 ENC1 EPGN NUP210 HOOK2 SLC3A2 SEC11C GLIPR1 IFITM2 CABLES2 PCYT2 MTRF1L XRRA1 KDSR KDM4C ACTR3C RTN4IP1 EDNRA DIP2B SLFN5 ODC1 C9orf72 MRTFB TM9SF2 ZNF41 RFX3 NEBL ZNF84 TRIM66 TPCN1 NBEAL2 ZNF613 CIP2A INA ARL14 ZNF10 SLC66A3 TNS3 NSF FAP DIPK1A SIL1 EEF1AKMT1 ARHGEF10 DSC3 ALKBH2 NPY1R VPS8 XPNPEP3 CCM2 RPS6KC1 LDAH CAPN8 PHLDB2 CTSE CCDC50 BCAS2 GOLGA2 DENND4A SLMAP SLC41A2 GPAT3 STRADB C1orf21 SYMPK COASY SAMD9 FOSL1 IFIH1 SYNJ1 SRFBP1 RAB27B CMC1 ALOX5AP MGAT5 RPS26 AXL DUSP6 RHOA ZNF567 DCTN5 APOOL SCFD1 NCOR1 ETV4 ZFP82 STX17 EVI2B TREM1 BCL2L15 SHTN1 HELZ INTS1 PLIN2 SPCS3 DNAJC12 MIPOL1 CCNA1 ALKBH8 VPS13C RNF130 RAB28 LPP ZNF732 PITPNC1 MAPKAP1 CCDC169 ZDHHC13 ASAP3 NBEA ZFP69B COMMD10 PTPN13 TMEM128 MAML2 LAMC2 DAPK1 BICRAL ATF6B SLITRK6 AK7 PIGN GPR107 MSL3 CFAP251 NABP1 RPTOR TBC1D23 TRAF3 DOCK9 XPC ZNF227 FLRT3 AIG1 MMP15 RDH10 ACTRT3 SUPT3H SLC2A3 HKDC1 THSD4 CTBS AMIGO2 PTPDC1 LSM12 DENND1A FBXW8 SLC36A4 MAPK4 ERMP1 STEAP4 UBASH3B USP40 SUPT16H ENPP5 SERPINE2 FOCAD FARP1 CLOCK ZNF527 LRRC49 LOC105369669 CENPS-CORT ZNF558 TTC7B MOSPD1 HERC3 ANKS1A EBPL ZNF699 EFNA5 F2RL1 TSPAN3 GTF3C1 KRCC1 NASP SMARCAL1 ENOX2 PHLDA1 LRRC58 CDK5RAP2 PTPRS FLNB HSD3B1 LMTK2 FAM171B GBA1 SEC61A2 PEPD AP1B1 RAB27A GCNA IFIT2 KIF21A TBC1D5 EIF5A2 CLEC2B RAD51B NIPAL3 RNF115 DCAF11 SFR1 SLC43A1 ZC3H6 GBP1 ACTR3B JAG1 LMLN DUS4L TMEM107 CMIP RESF1 CD99L2 SCMH1 LACTB2 TECPR2 ZNF165 PAM KYAT1 ZMYND11 ICA1 NDUFB9 LAMA4 GPR19 ZNF615 FGF2 RNLS PTGR2 KATNBL1 XDH NBAS KLHDC10 PLS3 NHEJ1 IRAK4 H3C13 FGGY SH3GLB1 WDR1 PATJ ZSCAN30 CSGALNACT2 HERC5 SAMD12 ZC3H18 R3HCC1L MBNL3 SHISA2 FYB1 PLSCR4 DIAPH2 RHOU CCDC68 PHF21A FHL2 GALNT10 DNAJC7 CCDC112 IMPA1 ZNF480 SCFD2 ATL1 UXS1 PDXK IL6 BTBD8 MBNL1 ANKRD1 TMEM231 SBF2 WDR59 THRB POPDC1 EXOC6B MAP2 MYO1B STAMBPL1 LAMA3 GSDMC GDA UEVLD HLCS CLCN3 MAGI3 STRN PRKAA1 SHOC1 SLC16A14 VPS41 SDHC ZNF570

Column: 41598_2025_12415_MOESM3_ESM.xlsx-Supplemental_Fig_S1B-GapmeR_3_vs_GapmeR_4_SUM149
Genes (224): THEM4 DAPK1 VPS13D PRICKLE2 DNAJC1 CYP20A1 SLC16A10 PMP22 ZMAT3 TXNIP FLRT3 ILRUN CHD6 RPN2 MLXIP NMT1 EIF4G3 CXCL11 EOMES USP24 SHTN1 GALC CHMP4C ALX1 SLC7A8 MAP3K3 OMD ITPR2 RFX3 ANKRD37 SPECC1L BLTP1 CCNA1 UBE3A RAB28 ACTR3B PDCD11 UBE2E2 PLIN2 TNS3 BNIP3 TSPAN2 MIPOL1 NBEA DSG3 SMPDL3A UBC LPP GJA10 TCN1 KLHL12 BRIP1 GMDS COP1 HERC6 TNRC6A TIMP2 GCN1 FER KEAP1 CARD8 SAMD12 CGGBP1 IFIT2 L1CAM SCD5 ENPP1 FMNL2 MICAL3 CLCN3 MAPKAP1 AKIP1 NID1 NFKBIZ POLH PPP6R1 IL1RN CDH13 P2RY1 JUN ZC3H11A DMXL2 RCBTB2 IPO11 TEX36 ADAM10 DOCK1 SLC2A12 SEPTIN7 SBF2 WDR75 ACTMAP NHS DSC2 KCNQ5 SRPK2 ALMS1 VAMP4 POLA1 TOM1L1 CALCRL PRUNE2 EFNA5 NID2 UBASH3B GPHN CRIM1 FBXO38 ZCWPW1 LRCH1 HES1 RRBP1 PGM2L1 ATRN NPAS2 ASAP1 IFI44 CPS1 RAB39B NEMP1 ALOX5AP HBG2 RRAGB CLEC2B PTPRG PCMTD2 TRAF3 CYP7B1 SERPINB2 SMOC1 NCAPG2 HERC3 KIAA1328 IFIT1 PPP2R3A DAPP1 SLC30A4 OTUD7A RALGPS2 EIPR1 PATJ GPHRA GPHRB SCFD1 FZD8 CYP4F11 CPNE8 NWD1 GAS6 FAM219A SLIT2 PRLR TMEM171 TANC2 LAMA4 GIPC1 PTPRK WDR1 WWC1 SFMBT1 CALB1 MYO1C NUP88 MCTP1 SHOC2 PHTF1 LRBA RCBTB1 ALG9 CNTN1 FOCAD DLG5 FAR1 ME1 PLA2G7 NCF2 DDX60 THSD4 ZBED6 SVEP1 SRFBP1 IFIT3 CCDC68 ARHGAP21 TMEM131 RGS2 ACTRT3 HTR1D ZFP82 ARHGEF38 DYNC2H1 ARSB MMP13 KRT6B KMT2C RPTOR CTSO SAMD4A MAPK4 VIM CCDC91 NPY1R URI1 CDC42BPB TBC1D23 LMBR1 STX17 CMIP ADRB2 PDE10A DENND4A RIPK1 HERC5 GALNT12 DST SRGAP1 PDE8B BICC1 SLITRK6 OASL KAT6B ANKS1A PMAIP1 TMSB4X

Column: 41598_2025_12415_MOESM3_ESM.xlsx-MDA-MB-468-Network-target_symbol
Genes (1689): LSM12 SYNGR2 ADAMTSL5 PEX12 CD55 GTPBP2 SDSL PSD4 MTX3 CFB ANKRD46 PLAT KIAA0753 ALPK1 SIM1 HEPHL1 RPLP1 SH3BGRL2 TGM1 ID4 RPAP1 RIC8B FREM2 TBCEL ANKRD6 STRADA PUS10 DENND1A GAA DCTN5 PLAAT4 ADCYAP1 HAUS4 IL7R GANC HOMEZ SMUG1 HFE TTC7B MTRF1L CRAT YJU2B IFI6 DBF4B SLC9A4 CLYBL ARHGEF37 ME1 PTK6 CCDC122 GNG5 RUMY4 CEACAM19 PLCH1 TMEM38B LIN28A CALCOCO1 ANKS1A MEX3B POM121 FAM229B XDH RRAS LRRC3C CUL4B LRRN3 IGSF10 CES2 NINL MAGI3 ANKRD36 PPIP5K1 FLT1 LRRC58 ALKBH2 TACSTD2 DEPDC4 NEMP2 PCNX2 ZNF461 EID3 SUCLG2 CAMK4 TIMELESS PTPN6 MAD2L2 SMCR8 SMC3 SRR ZFP2 PALS2 GNL3 TIPIN KCNG1 EPHX1 FRMD6 PNMA1 ERAP1 CBLL1 RWDD2B MAP1LC3A NIBAN1 RBM47 MED11 MDGA2 UFM1 PTH2R CDK5RAP2 PARS2 SLC39A6 SFXN2 PDSS1 ZNF230 MUC7 PPP2R3A RABGEF1 NBEA C6orf141 GNPDA1 ZNF585A BLOC1S4 CNRIP1 USP16 SH3RF2 POLE4 PLD2 CLOCK LIPA ZNF570 FLRT3 KLF7 CYYR1 R3HDM4 ZNF235 GRAMD1A AMPD3 PDE6D PUDP RAP2A KLF11 KATNBL1 PDE7A SLC6A14 CCNJ DHRS7B AGTRAP TLR5 ZNF449 KIF1C TNKS NUAK1 RAB11FIP4 USPL1 STON2 NCAM1 KIAA1143 SH3GLB1 SDC1 POP1 EML6 MT1H CCDC112 WDR74 PXDN HSPG2 ZBED3 PTGS1 PMVK ZNF350 VPS35L PRPF3 ARL6IP6 USO1 STX19 AK7 SAMD12 NBAS ARHGEF9 MYO1B KYAT3 NAA15 NFXL1 PRXL2C CEL CDC25A KDELR3 TBC1D2 KLHL11 LMO1 CXorf38 UQCC1 PGAP2 HOXC13 SMIM19 UTP20 DNAJB4 ARG2 RCC1 RTN4IP1 TGFB1 GCAT PLIN2 GRIP1 SPCS3 ADRB2 ALG8 TMC1 CTBS NADSYN1 INTU AMOT STYK1 TRADD AFG1L KLC1 KCTD12 ZRANB3 KMO DDIT4 SRFBP1 DENND4A HLA-DQB1 ARHGAP40 RAB30 ULBP2 UBE2V2 CFL2 RHBDL2 ZNF480 ACSF2 UTP25 SYMPK ALDH3B2 OXGR1 ASF1B IFIT2 RHBDF2 RMDN1 PROSER3 ZNF165 ZNF839 KANK4 GLIPR1 XRN1 NT5E ICA1 HMMR HGSNAT SRGAP2 CSGALNACT2 GPAT3 ALDH1L2 RMND5B MPHOSPH10 ALDH2 CIP2A NEK9 PCYT2 TMEM150C ABCB1 CC2D1A FAIM2 PURB HEXIM1 RNF144B C4orf36 CST7 KPNA7 CTNNBIP1 CAVIN2 POC1A SHFL BCL2L15 PARP4 MTRF1 QPRT ASAP3 MRM2 TMEM107 PRKAG2 ACTR1B DHRS2 MTERF1 FAM76B CYRIA FGL1 SLC2A3 SLC24A3 CITED4 DBT SERPINB5 B3GALT4 PALB2 SORD ZNF251 SALL4 ZBTB21 FUT2 SEC11C SUPT3H PDXK PAICS HELB FBXL4 MEP1B PRKACA ATL1 RHNO1 SSX5 HOXA4 MTUS2 IMPA2 GJB3 ALDH4A1 IQSEC1 WDR43 FAM234A ZNF768 PPAT INTS5 PSENEN C1orf21 RIPPLY3 PNKD NAF1 IMPA1 DENND5B SOCS2 PHC3 SYK PCIF1 ITGB8 AREG ADM HEG1 MVP ZNF582 HERC5 UEVLD RIT1 LCE3E ANXA4 ODC1 AGFG2 PHF14 MSH4 C2orf69 TGFBR3 SMOC2 FAM171B PPP1R3C TRPV4 TTLL1 DNAJC1 TMEM154 MAPK4 ARSG FAR2 C4orf54 LHB ZNF22 POGLUT3 TGFBR1 REXO5 RPTOR FAM47C ADPRH LPAR3 DEMA1 AKAP6 GTF3C2 VPS39 SEMA4A CTSS NABP1 PLEKHG1 EHD3 ZFP69 MRPL47 IMMP1L ADAM28 CLUL1 PTPDC1 PRIMPOL COLGALT2 MRPL1 IGFL1 HSPA1L ANPEP GOLGA2 CCDC92 FKTN MRPL42 MAP2 CCDC167 PLD3 DNAJC12 DKK1 MBTPS1 SMNDC1 TMEM116 ZHX2 AKR1D1 BET1L POLR1E UTP23 NDUFB9 LIMK2 MSL3 ALS2 MSRB2 ERMP1 FLNB QSOX1 NOTCH3 DIPK1A SLITRK6 IFT80 NOL11 DNASE1L1 DNAJC13 TMEM54 ZNF429 LRG1 TOP6BL PYGM NME7 ZNF492 ZC3H15 POLR1A CDH3 HERC3 PLAAT1 NHEJ1 CWC27 RPL23 BBOF1 H3C3 ESD PKD1 OVCH2 ANKRD36B MIS12 COASY LACTB2 PAQR7 NAALADL2 TRAPPC9 PTGR2 PNPO DMTN ENOSF1 EEFSEC ZDHHC1 SLC38A10 MEAK7 TMEM45B ADD3 ZNF878 GALR2 BRIX1 NUCKS1 FAM149B1 GPAM CTSE SKP1 KMT2C CYB5R3 BCKDHB AMIGO2 TEP1 PLA2G12A ICA1L SLC39A11 EPHA4 ABHD14B NR4A3 NPY1R PHF5A CCDC125 FNDC10 KRT19 RNASE6 NOC3L GPR19 SCMH1 PROM2 FHIP1A EDNRA MISP3 LLPH ZNF420 IRF2 RNF141 ZBTB25 GBP2 ANKRD40 JAG1 COP1 SLFN12 PPA2 RTKN2 TRMT10B TLCD2 MTRES1 RFT1 CYP2U1 DIAPH2 OLR1 SLC13A3 SYT7 BTBD8 PATJ RAB28 CD82 ZNF367 DUSP6 SLC24A1 GTF2H3 ZPR1 RORC MAK16 SIRPB1 CCL11 PDK1 F2RL1 NIPAL3 DDX39B KAT8 COLEC12 TRIM65 CD101 CDCA7 CYB5R4 HDHD2 NFATC2 CLEC2B ST3GAL3 AMN1 GSN RABGGTB TYW3 TRAP1 TMEM184C DECR1 ZFP69B TRIM66 DNAI4 COQ5 ACTR5 TMEM128 DZIP3 SLC28A1 OPN3 CLDN7 TBC1D5 TMPRSS13 FOXP1 TMOD2 RASGRF2 ZMYND12 TTC8 SLC66A3 CRYL1 CCL20 GPC6 TUBB2A UTP14A ZCCHC4 FAM241A RAB1B P2RY2 PTPRR ZNF10 HMBS ZNF84 AXL GTF2IRD2 ZNF729 TMEM167A GYS1 ACAD10 IL20RA LAMA3 FANK1 TMEM209 AVPI1 RAB11FIP2 MAVS RPL12 FBXO42 BCCIP SLC12A3 NPL CDK6 UXS1 VLDLR C16orf86 RAB33B SUSD3 SLC6A9 TMED8 CCR3 BEND6 ALPK3 PTK7 IDNK CEBPZ SCFD2 CTSD RBM28 CORO1B MYBL1 MAMDC2 IGSF3 UCP3 TESK2 IL33R AGA ZNF267 FANCB NOP58 ANXA2 TBC1D24 ZNF224 EPS8L2 CX3CR1 RBM22 R3HCC1L NDUFV1 RPF1 CCDC68 RPS26 SUN2 FBXO36 SLC36A4 CCM2 ASS1 SYNGR1 ARHGAP31 HLCS HYKK ST6GALNAC2 ORC4 AOX1 C1orf174 ZKSCAN5 ZNF620 TRIM52 TMEM238 TMBIM4 TAF1A OBI1 CBS DUT RPS20 STRADB CCN3 CTSO ZNF100 MOSPD1 TRMT2B ZNF844 MAML2 PSG9 CRABP1 NIP7 STK17A THNSL2 ZNF614 ZNF829 KIAA0040 DNAJC7 TNRC6B ABO RRH ZNF432 BCAS2 PAPOLG G6PC3 ACADSB WWOX SRRT MGLL ODAM AASDH ZSWIM5 SCARA3 H4C6 HMGCS1 DNAJC19 LSM5 RIDA HOOK2 CENPV ZNF430 DGKA APOOL ZKSCAN3 LATS2 RLN1 CITED2 DGAT1 ZNF157 SEMA3E CCDC50 TRMT6 CYB561D1 PTRH2 MICA RCHY1 BCL6 HMGCL GABRA3 UQCC2 NOLC1 GAMT CLGN C2 RPF2 H2BC14 ASPRV1 ZNF45 DSC3 NRSN2 CBY1 ZNF283 SLC41A2 TSN CPNE2 ZNF727 LPXN FGGY NR2F2 SETBP1 EFNA5 STX17 RBIS COCH BTC NIFK RABL6 KIF24 INTS1 BBS2 POPDC1 CDKL5 SRBD1 AIDA TRHDE KLF4 H3C13 RAB12 SBF2 LYRM7 PPIC PHLDB2 SYT11 RIN2 CLU SPATS2L DHRS11 CRIPT STPG1 PFKFB2 SERPINE2 EFNA3 ETV5 ZNF14 FASN CIRBP FPGS SLC16A1 POTEF PTGIS EPHX2 SCEL ZNF322 MYOZ1 KCTD6 GSS TASOR2 ANKRD49 LYPD3 RPL39L ARHGEF10 OSR2 LARP4B AP1B1 MUC16 KRCC1 MRAS CPT2 ZNF814 RASGRP3 B4GALT7 POLR2J GCDH CNOT7 FHIT ARHGAP1 RNFT2 LSG1 SPATA6L MBNL3 CES4A BTBD9 CDPF1 BHLHE40 VPS13C CCDC93 GLCCI1 ZNF558 ZNF502 CETN3 PLGRKT FSCN1 DNPH1 PTER ANO1 TENM1 UTP15 ZXDB SLC20A1 FOXRED2 DSC1 PRKAA1 GPHN FAM184A PRKCA ST14 KDM4C RPS6KC1 THRB ZBTB24 RAB25 CRIP2 MESP2 NSF ZDHHC13 ZNF615 GNG11 NAGA CYB561 AP3M2 XRRA1 KPNA4 EFNB2 ACTR3C FOXN2 MAD2L1 SACK1A NYNRIN PHF21A ORAI3 P4HA1 PLPP1 ATF7 ELF5 TAF1D TTYH3 LMBRD2 TOGARAM1 PRR14L CPM TTC31 MBOAT2 SELENBP1 FOXD4 ZER1 PGCKA1 TMEM132A CAPS2 RHOU PLS3 NPTXR THNSL1 ZNF559-ZNF177 SUPT16H SNRPF TMEM92 PAIP2B ING3 SZT2 ZNF836 RUMY1 FBXO43 MMP15 FAM133B SH3PXD2A INVS ARMC10 PSME3IP1 POLA2 DIRAS3 LAMTOR3 MEIOC IDH2 KTI12 CLIC5 ZNF24 CRABP2 PLAGL1 CMIP TBC1D23 RARRES1 CAPS SMIM14 ETV4 GLCE MSRB1 SHISA2 MECR ZNF613 LONRF3 HSD17B11 ALKBH8 XPNPEP3 ATPSCKMT IDI2 TRIM23 TP53 ALKBH6 OSCP1 CIRSR ARHGAP5 MOCOS SDHC ZNF528 SMYD3 RAB27B CYP4Z1 ZXDA NCKAP5 PRPF39 MPDZ DCAF11 MEF2C CLIP4 EHHADH ZNF227 MYLK4 MTSS1 C13orf46 IRAK4 NT5DC3 UCP2 OXCT1 ARSD GALNT10 SLFN5 THSD4 SLMAP ANXA1 H2AJ DUS4L GSTA4 ZNF770 RNF130 XBP1 ACTRT3 MXRA7 TAB1 MYADM PRPS1 MAGOH ZIK1 DNER BCL2L11 ZNF234 DDX46 FOXN3 BACE1 RECQL KRT17 ZNF438 TBC1D16 BEND3 USP18 PFDN4 SKA2 TPTE DET1 SH3PXD2B BDP1 LYAR BCL2L13 ZNF180 ZNF850 SETD9 NSMF OLFML3 PTGES2 MSH3 INA ANKRD1 RECK DUS2 GPR107 PPARD TTC12 SLC15A1 ZNF484 TRAPPC13 TSG101 MT1F CABLES2 EXOC4 FAM174A CUEDC2 SLC2A9 EPGN SNAPC1 JAGN1 TENT4B ENPP5 SLC3A2 NECTIN2 TMEM175 VGLL3 CENPS-CORT BCAM GABPB2 C1orf116 GANAB ITGB3 SDHAF4 NASP RAB24 LPAR1 DPH6 IRX2 INSYN2A RRP15 ROS1 ABHD17B TLN2 GARRE1 ZNF76 HADHA NT5C POGLUT2 PDE4A VTCN1 NCSTN FAM227A PNO1 XKRX REEP6 ABLIM1 SLC7A6 BMP4 PAK1IP1 CCNF GPRC5A LYSMD3 KLK8 TDRKH LMLN MRPL40 CXCL9 ACTBL2 RAB27A GAS1 RESF1 RHOA C9orf72 NCOR1 FBXW8 HUS1B CRYBB2 LTV1 SOCS6 CLIC3 COMMD10 ANAPC16 KLRF1 IFITM2 FHL2 IFIH1 CILK1 CAMK1D ZNF404 CARF ZNF732 MSMB LDAH R3HDM2 MARCHF2 DEPDC7 LRRC37A3 TBC1D8B MPI VIPR1 PAK2 PIGZ DHRS12 S100P PRR15L COL4A5 NDRG2 RNF146 TLR3 ALPP TMLHE SLFN11 AKR1B10 ANKRD13A PFKL LPP TMPRSS4 FERMT2 LAMA4 WDTC1 NAT14 RASGRF1 SFR1 AMD1 CRISPLD2 SP4 ALDH3B1 TM9SF2 MR1 OSBPL7 ZFP57 PLSCR4 UBASH3B STYXL1 FARP1 MB21D2 PLCG2 LRMDA SLC29A4 ENOX2 FAM227B MZT1 SIAE PIP4P2 ERBIN TRIM22 ZC3H18 TRABD PIGN TAF13 PAQR4 THBS1 EPM2A ZNF557 XYLT2 INHBA STAC3 CLEC12B FAM20C CLCN3 EXOC6B FAM13B IKZF2 GPATCH4 ALDH6A1 ETFB TSLIG3C TFB2M CP PHLDA1 TBC1D9B JMJD6 NOD2 TNFSF18 CEP290 SSBP2 ARHGEF6 TRIM29 NAA25 WDR1 DCLRE1B NKIRAS1 TSPAN3 APBA1 GBGT1 CERCAM EME1 ZNF704 CDK5 PADI1 ENG STRN FBXO5 DNASE1 PRSS35 GTF3C1 ST3GAL5 PRMT5 RALGDS MBNL1 CROT COPZ1 RPS23 NUFIP1 IL6 NDUFAF4 ICE1 MRTFB SCFD1 ZNF674 MYPN TP63 WDR47 ZNF677 CD151 HSD3B7 LDLRAP1 ZNF233 FYCO1 CD99 WDR59 UNC5C NMNAT2 NFYA PDP1 ZNF600 FGF9 LEKR1 PTP4A3 CGN SGSM2 PABIR3 OTULINL ATF6B SPRYD4 SNRPD1 CABYR ZNF121 ALOX5AP NOP16 NBEAL2 KIAA0319L ABCC3 ZNF292 HHIPL2 ZFP82 RASA4B KRT75 TRAPPC2L ZNF510 TAF7 CD22 SLC35E2B REN ARL14 ZNF845 CORO2A F2R TTC39B CCDC138 RAD51B PDZK1IP1 ANKRD9 MMP14 TAF12 SMARCA1 YEATS4 PRPF4 OMA1 ZNF182 FOCAD TECPR2 ADCK1 HIP1 KIF21A PRSS16 PTPN3 CEACAM8 C1RL OLFM2 CTF1 KRTAP4-12 PEPD EFHD1 ZNF443 FTO ENC1 ADAMTS5 ARPC1B CUTC ZNF488 RTKN ZNF568 SLC6A11 PAAF1 MICU1 S100A7A CCDC169 ZP3 FAM117B PAX7 ZNF572 IQSEC2 SH3BGR RNASEL SLC34A2 CYP27A1 RNF170 SSX2IP KDSR PKP4 CRY1 DERA SLC10A7 WBP1L MTHFD2L ZNF324 NR4A2 MYO1C ZBTB4 TMEM187 STAMBPL1 GPT2 PAM S1PR2 HSD17B6 TM9SF4 C1QTNF9 FGFR1OP2 TOM1L2 NDUFAF1 DOK4 MGAT5 EREG PCDH7 ERCC6 CHODL PDSS2 PIGW ZC3H6 C1QTNF6 GSDMC ZNF41 WDR3 CEP19 ZNF583 AGPAT3 PDE4B ST6GALNAC6 ZNF841 ABCA1 DNMT3A SUMF1 PPM1B DTNB RUBCNL ELF4 NICN1 ZFP28 RBAK TCAF1 FABP3 GLRB ZSWIM4 CLCF1 TPTEP2-CSNK1E FAM120C PTPRS ERP27 DCLRE1A ARHGAP28 TANC1 GPX5 UPP1 LRRC66 CHML MIF4GD BBS4 PIP5K1A EDN1 STEAP4 DYNLT1 SLC16A14 WDR89 PLAU TCEANC2 AARS1 ACSL5 CYP2S1 SLC7A9 HNRNPH2 SCG2 FLOT2 ARGFX ALOX15 ADCY9 CXCL11 BCKDHA SKA3 ACTR3B GUF1 CMC1 LRP5 GSTA2 CLK4 RPS6KA2 VPS41 KDR ZNF527 RPSA BPHL PPIL6 SGPP2 TANGO2 SAMD9 DNTTIP2 PTPN13 FIGNL1 TRIM59 PLOD1 HK2 LRRC49 RBM18 RDH10 UPK1A BSPRY NEU1 RAB3GAP2 DHRS1 GRK6 ZMYND11 HELZ SIL1 MAPKAP1 CBR4 SLC16A13 MYO7B KATNA1 AOC2 PPIE MRPS28 FAP KLHDC10 RFX3 CTNNAL1 CAVIN4 FGF2 EPS8 CYB561A3 SNRPE NCR3LG1 EXOSC5 WASHC2C ZNF567 ZNF699 SIK2 NEBL PADI2 DUSP5 FAHD2A ACOT13 CPA4 FBXL13 GIPC1 DAPK1 TM4SF4 RCAN1 USP54 BICRAL RALGPS1 YY1AP1 IKZF5 BDH2 SPA17 EBPL CREB3L2 PITPNC1 NUP210 GDA C21orf91 ZBTB7C NUP107 N4BP3 AASDHPPT HSPA9 RUMY2 SLC6A17 SPRR3 KLHL27 MLF2 NMNAT1 TMEM161A METTL16 RNLS BIRC3 NUFIP2 FOXQ1 IL1RAPL2 CHI3L2 FYB1 ATP2C2 CBX5 CREB1 IRS4 EGR1 SGK1 DOCK9 WDR31 ARPIN SPTAN1 SEC61A2 NRK PCK2 C6orf89 CLDN4 LAMC2 TRAF3 LGALS3BP GPR17 MOB3A PDLIM1 ACP3 TRIM6 FOSL1 UPF2 FEM1C NWD1 USP40 LY75-CD302 ELL2 MYH15 ELOVL4 RPP40 GMPR MBD5 WASHC3 TWNK CCDC144A B4GALT6 RASA3 SNX33 NIPSNAP1 EIF5A2 ZNF778 DMC1 RCAN2 FTH1 ZDHHC11 IL17RD PLD6 NTN1 SLC39A7 ATG10 RBM41 TREM1 PYCARD RNF115 OGDH TMEM231 PDZD8 RBKS RSL1D1 CEP57L1 XPC ST6GAL1 DNM1 RRN3 STEAP3 BLVRB FAM185A C17orf58 POLR3GL AP1AR THAP1 KLHDC1 SLC43A2 KCNK6 DOCK8 TAF5 ZFP30 NIPAL2 FMNL3 DIS3 CLDN3 GDF15 ARL14EPL LMTK2 KLK4 XKR5 DHTKD1 LYPD1 GLMN STAT5B SLC37A1 VPS8 N4BP2L1 NAT2 SCAMP2 SPIN4 CHM SDC3 SLC2A1 PARPBP DRC8 ZNF846 TNS3 SUGT1 GBP1 SYNJ1 CEP97 CCNA1 FAM111B MKNK1 ZNF830 ATP10D QPCTL SLC38A3 AIG1 H6PD SNX29 APLF EPHB2 ZNF486 DYNC2LI1 SHTN1 ATG4C CHST12 ZNF92 ZNF136 ELP4 ANKRD34B DCAKD DDX55 TANK ZSCAN30 ZNF184 NDUFA5 ZNF580 SUMF2 ZNRF1 SSH3 ZNF229 CEP135 GASK1B C18orf54 MEX3C MAGEF1 ANG DIP2B TMEM35B PJVK MIPOL1 ARHGEF12 HIBADH DDX47 FBXO4 CYCS CSAG1 TRIB1 CES3 SPAG4 TRAPPC6A LIPT1 BIN2 RMDN2 BAZ2B CCDC71 HSPB6 SNX10 NMRK1 EIF2A SIPA1L3 ASPHD1 STAT6 SPDEF ZNF146 NFU1 NEXN GCSH ACSL4 IFIT3 SRD5A3 MPV17 SPRY2 ZNF185 CDKN2AIP EPB41L1 LHPP PAFAH2 SPACA9 WIPI1 OBSL1 UTP3 INF2 PRR9

Column: 41598_2025_12415_MOESM3_ESM.xlsx-SUM149-Network-target_symbol
Genes (1246): F2RL1 PRPS2 GOLGB1 GULP1 ACP1 DENND4A ZNF652 DNAH11 KRT23 NMI MAP4K4 RAB32 OASL MET DST MAML2 ZNF529 PDIA5 IFIT1 SEC24D HAS2 NUP210 ASAP3 SLC7A8 INTS14 ARID1A GEMIN4 TIMM23B DPH5 NOMO1 NFKBIZ BICRAL BCL2L15 SMOC1 ACACA CDC42BPB SAMD4A DNAJC7 ALMS1 RABEP1 MOSMO GALNT18 MTBP STAT1 L3MBTL3 ZNF571 POLR3G BDP1 LCAT HMCN1 SPRY3 TBC1D31 FBXL17 MAPK4 GXYLT1 MYO5A MIB1 MBNL3 BHLHE41 USP53 KATNAL2 VAMP4 RESF1 AGAP6 DROSHA TRAPPC8 ENOX2 ZZZ3 DIAPH1 MLXIP ARHGEF10 ATP8A1 RYBP NAV3 LRRC42 SEMA3A CHMP4C SERPINE2 DDX60L TSPAN3 PRKAA1 CCDC169 MBNL1 CMIP ETV4 ANKS1A TMEM200A NRP1 TBCK CCNA1 CACNA2D1 RNLS PRRG1 SPTSSB PRXL2C SCARA5 CDYL DNAJC2 IL6 RAB39B MYO1B KIF1B MECOM TLL1 MLLT10 SAMHD1 CCM2 MAPRE2 ZNF578 NEGR1 PYGB TULP4 NID2 NIPAL3 SLC10A7 FARP1 MMP13 SMAD2 LMTK2 SKAP2 PFAS SMARCC1 HECTD3 NCF2 TMEM107 DNAJC6 L1CAM VPS13C MAN1A1 TANK PPP2R2A MYO1C IFIT3 MCMBP TFPI2 SNAP47 CMTR2 ARHGAP35 GLUD2 NIPSNAP3B OTUD7A KCNJ15 OAS2 ECI2 ANKRD31 ZC3H6 KCNQ5 SEC14L1 PTGR2 CSTA TATDN3 DMXL2 CENPC DIAPH2 TRIM5 S1PR1 PTGS2 ALG14 SERPINB1 MTARC1 HSPA1B CD99L2 SLC16A14 ZSCAN30 PPP2R3A EMP3 EXOC6B HEY1 ZNFX1 CLOCK MRPS28 TPRG1L ZNF236 HSPA1A MIMS1 SFMBT1 GOLGA2 PTPN22 DTL RIPK1 ZNF468 LGALS3BP ADGRV1 SGMS2 C1D HS2ST1 C6orf132 NABP1 RIT1 GSDMC CLCN3 KDSR ARSB PHKA2 ATMIN DTX3L PLSCR4 IL33R FNBP1 SIK3 SVEP1 OPA1 ABCC4 MAPKAP1 KMT5B H1-1 KIF27 C3AR1 SCN9A SUMO4 KEAP1 MAP2 BTRC CLEC7A ZNF615 GIPC1 LSS MYD88 TRPC1 JAZF1 SMARCAD1 ARHGAP21 DYNLL1 LTN1 ABHD15 LMLN USP18 TIMP2 CBLB YTHDC2 SCG5 MRTFB CDC14B SMURF2 DCTN5 IL33 SUPT16H KATNBL1 SYNJ1 KBTBD8 ZBTB10 DNAAF5 NFAT5 HEATR1 PFN2 IPO11 ANKRD36B HSD3B1 IFI6 STX17 SAMD9 SMOX POPDC1 PAM FRY RNASEH2B PTPDC1 KIF2A LDLRAD3 TPCN1 MIA3 ATP8B1 CPNE8 MBOAT2 BAMBI CGREF1 ATG2B SUSD4 GOLGA1 FANCI PDXK DYNLT3 NEMP1 LNX2 SLC39A8 EXOC4 TXNDC16 POLE APOL6 TCN1 GPALPP1 TMEM70 SLC1A1 SLC16A10 MGAT4A DYM OCRL ZNF10 SLC26A2 C1GALT1C1 DAPP1 TTLL5 LRCH1 LIPH GINM1 H2AC12 AGTPBP1 DEPDC5 TRPS1 XDH PTBP3 SLC30A4 ABCC2 ITPR2 TMSB4X SAMD9L MGAT5 NUP85 EFEMP1 RB1CC1 CLSTN3 PLAUR CYP24A1 TMEM231 NEK9 SPCS3 B3GALNT1 FAR1 TRPM7 GNAQ BICD1 CAPRIN2 PRUNE2 CTSO CIP2A NASP CLEC2B MEAK7 CCDC68 AP3B1 USP12 IFIT5 NBEAL2 CLMP RCHY1 SLITRK6 EOMES SH2D4A TRIM66 CDCP1 POLQ ODC1 CYP7B1 PDE7B MX1 SPECC1L ARL14 VPS41 NUDT5 CALB1 FBXO38 USP33 DDX60 NSD1 SLC1A3 ETHE1 IFIT2 GRHL2 THEM4 CMSS1 PIK3C3 PARG PRDM8 GAS6 UBE4B MBNL2 PLXND1 WDR1 TNFAIP3 ACSS3 CXCL1 EIF3H WDR75 CSRP2 NEBL DOCK9 TTC27 RERG SGCB SEC14L4 RAB27B PTPRU EEFSEC SP100 SHOC2 SCRN1 SGK1 WDR59 PRDM5 ACVR2A PTPRG FRMD4B CARD8 DDX10 NUP153 MAP3K3 RPRD2 CSGALNACT2 RWDD1 C2CD5 MYCBP2 MAB21L1 PDE3B SLC25A33 RAD51 CARD16 GLOD4 RGS7 NID1 ANKRD11 CYP4F11 IFITM3 AGAP5 SHTN1 SLC2A3 STX2 SLC39A11 OCLN ARHGAP31 HOOK2 ST6GALNAC5 PPP6R1 VIM FBXO17 GAREM1 ZBTB35 GPR107 ALKBH8 HIPK2 RAPH1 SPRY1 RNF8 RAD9B ATRN SLMAP TRAPPC10 PGM2L1 GLI3 EML4 RGS4 PCNX2 NLGN1 COL12A1 FNIP1 GEM TNFRSF21 PRR14L TRIM39-RPP21 CXCL8 GADD45A GPHN PHF21A TAFA3 TENM3 ZNF451 PTPRK ZBED6 VWA8 TNRC6A FN1 RMDN1 STRN ANKRD22 GPCPD1 ZNF570 RAB19 IL1RN CAPZA2 ERBIN AKTIP ZNF41 FAM219A LAMB3 PTPRM LCE2D CA11 DOCK1 AP1B1 DIPK1A ZNF774 CH25H IL13RA2 ADAMTS7 SPRY2 NCKAP1 PXYLP1 PRICKLE4 SLC41A2 STAM2 IFI44L PUS7 NEDD4L DIP2B IGF2R RBM12 DYNLL2 TMEM47 FHL2 CD24 ENAH TANC2 SVIL TOM1L1 GALK2 GALNT14 P2RY1 DNAJC12 RNF38 PKP4 PPP1R9A SLC71A2 EHBP1 ZNF410 PTPRS CCL5 COP1 PRLR SQOR STAMBPL1 CCSAP WDR37 DCAF5 BTBD8 NEFL ACTR3B ATL1 TYW5 HELZ2 GALNT7 VPS8 STC1 SLC44A2 LIMCH1 MSL3 SSBP1 MKLN1 RAB23 AHNAK CDH13 SCAPER RNF4 RNF130 UPF1 ZSCAN26 ITSN2 FMNL2 CCDC71L SULF2 CGGBP1 ANKRD26 ZFP69B FZD1 KPNA7 PDCD2L GCN1 RTTN ISL1 ZDHHC13 INTS9 PBRM1 SAMD12 RPP21 RBM11 CC2D2A PLK2 AFDN TREM1 NT5E DCBLD1 NMT1 AKR1C3 UBXN2A DHRS9 LRRC58 VAPA LMBR1 TMEM128 GREM1 NFKB1 DNMT1 CADPS2 DLG1 IFIH1 NPAS2 MANSC1 ZKSCAN3 H3C1 MYH15 ARHGAP42 RAI14 DLG5 KNTC1 FLRT3 TIMP1 MID1 CNOT4 UBE2L6 TMC7 ZNF266 INTS1 SLC43A1 CYP20A1 REV3L HLA-DRB1 SCN3A AKIP1 EIF5A2 SERPINI1 ELOVL4 CENPP FRA10AC1 SNX25 CHD7 NIPBL TLR3 ZNF480 IL18R1 STAG1 TTC13 PECR XPNPEP3 AP3M1 NCOR1 TPD52L1 MAP2K6 MSANTD3 LCOR HLA-DRB5 NOM1 JPH2 ANTXR2 COBL STARD13 SLC12A4 PPM1H PHTF1 GBP5 DGKH CHD6 PIKFYVE R3HCC1L CAMK2D ABHD18 CAPN8 HNRNPC ZBTB38 PIP4P2 TOPBP1 ACOX2 USP13 NWD1 NOL8 CDC42EP4 SRSF1 MMP15 DCLK1 DHX15 SEPTIN11 CLEC12B ST6GALNAC3 PSMB8 C6orf141 IFITM2 PCLO RPS26 DSG3 TMEM131 CDC42BPA ANKRD37 EPC2 IMMP2L SCFD1 RASEF SNX29 TASP1 SIPA1L2 DAPK1 YEATS2 ELMO2 LIMA1 SMARCAL1 KIAA1328 TMEM245 LAMP3 CSGALNACT1 SAMTOR PRRC2C GSAP MOSPD1 IRAK4 SAMM50 FZD8 PLCB4 ALX1 RELN PLS3 FAM120C TNIP3 ARHGEF38 RIMS2 MTHFSD POLH PCDH17 STEAP3 THRB C1orf115 CCN3 RAB28 TBC1D19 MSC JUN PPP2R5D IRF9 REV1 PCMTD2 SEPTIN7 SLC9A8 TMF1 SBF2 EZH1 COX6A1 TNFRSF8 CPS1 LMO4 FGF2 PLA2G7 SEC23A EIF4G3 MTM1 GFPT2 LNP1 RHOA IRF6 XRCC5 EIF3K SLC36A4 GTF3C1 JCAD JADE3 C1orf21 PTPN13 STING1 SEC61A2 CNST NSF CTBS EVI2A C5orf46 ADGRA3 MED17 CHST6 HLCS RALA ACP3 EXOG CYP2D7 TXNIP TRAF3 IL24 XRN1 DENND1A WFS1 SETDB2 PTPN12 MAP7 HLA-B ADAM10 NF1 SLC18B1 CMC1 SLPI CAPN3 RABIF DYNC2H1 FRAS1 EXD2 CLCN6 FBXL4 FGD4 SASS6 ATXN2 BACH1 ARSJ PMP22 RAVER2 PDIA3 PLEKHM2 ROBO1 NECTIN3 PMAIP1 MOCS2 ALG9 TNFSF15 IL1A THSD4 PLCE1 GBP3 TRIM21 FAP CALCRL DUSP5 NOCT FLNB ADAM19 IL13RA1 PLEKHA6 CDK13 PARP12 FNBP1L SRGAP1 ENC1 SPIDR ERMP1 GLIPR1 DEPDC1B GALNT10 TAMM41 CHGB FOCAD SP110 TBC1D23 MCOLN2 MIPOL1 ANKIB1 MTOR CDC26 ZNF567 ASCC3 KLF5 FBXW7 LAMA3 GALNT12 MACROH2A1 ACTN1 TSPAN2 AMIGO2 FBXW11 AHI1 PARP14 UBR3 RCBTB2 DNMBP UBC NPY1R DNAJC1 TMEM45A TAB2 PPM1B GPAT3 BCAR3 PTCH1 EPC1 HERC3 NHS HERC2 IFI44 PLIN2 SCFD2 TEX36 GMDS WIZ PPFIBP1 FAM171B TANC1 RAPGEF2 ATP6V0A1 EPGN MAGI3 CRIM1 PITPNC1 GTPBP8 EIF4H ZBTB20 DCAF11 LRAT OSBPL8 ZNF84 LAMC2 USP24 HELZ RPTOR ST8SIA4 INSIG1 UBXN7 ATG12 PIAS2 APOOL SLC30A1 ENPP1 NR4A2 TUBGCP4 RRAGB FNDC3B FGGY TPST2 TNFSF10 VCX2 ASAP1 NAV2 GDA ZNF699 NFATC3 CCSER2 UEVLD INA DUSP6 FXR1 LUZP1 ZNF558 UBE2E2 NR2F6 AGAP4 PTGS1 FADS2 FGF13 WWC1 ZNF618 LRBA FBXO28 EFNA5 ADI1 SENP7 EDNRA MED15 TMEM68 ZP3 DCAF17 ANKRD36 ZMYM4 TBC1D5 JAG1 PHLDB2 DAAM1 PRG4 PLAA HADHA FBN1 ME1 ALS2 ICA1 SLFN5 OSBPL3 LAMP1 ZNF362 ZNF613 AGO1 DHX58 CAPNS2 TM9SF2 SMAGP STEAP4 FOSL1 FIGN NUP88 THBS1 CXCL11 CHI3L1 SBSPON SCML2 NCAPG2 FBXL20 SEC11C PLXNA3 ZCCHC7 ENPP5 SHISA2 MFN1 TGFA SREBF2 KMT2C CEP162 RAB27A RGS17 CWF19L2 RPGRIP1L HLA-C ZNF383 STK39 RBM18 PI3 ERP27 DNAJC3 FTO KRCC1 RNF19B GLYATL2 P2RX4 CRBN PARD3 P3H2 MICU1 BRIP1 ATP11C XPO7 HLA-DRA MX2 GBP1 PARP9 RCBTB1 VPS37A UBE3A TPR CACHD1 C9orf72 ACVR1 MTRF1L TNC POGZ ZC3H11A RASSF9 ZNF227 MFAP3L DCAF4 HTT NRIP1 TUSC3 OAS3 MORC4 LRRC49 ODF2L FBXW8 NDUFB9 EGR1 IMPA1 MBD4 GDPD1 KIF21A CNTN1 EVI2B BICC1 RHOU SSH1 PRNP ARHGEF12 RGS2 ZNF608 CTDSPL MAP2K5 RO60 TTC8 DSC2 RNF125 SRPK2 LPP DLAT TNS3 TMEM242 INVS MTHFD1 SLC2A12 VPS45 SBNO1 SFRP1 EVI5 MSI2 ZNF326 ATF6B PATJ VPS13B MANEA SLC20A1 ARHGAP32 IRAK2 ANKRD50 PDLIM1 RPN2 LYPD3 TMEM106B AXL KIAA0232 LSM12 MAP4K3 LAMA4 ZNF527 DPH6 PALMD SIL1 BTN3A1 TTC7B ADRB2 ALX4 LMNB2 SNX9 RSBN1L ZC3HAV1 FGFBP1 SIPA1L1 MICAL3 KLF11 ACTR3C C1S ZFP57 PROM2 SLC41A3 STRADB GPR19 SCD5 ANKRD1 EDDM3A SLIT2 STAU1 XRRA1 GREB1L NPAT TRANK1 CMPK2 DSC3 MPV17 SCMH1 KLHDC7B GALC SLC25A45 PRICKLE2 IFI16 DNAJB12 STIL ILRUN ALOX5AP TRMT11 MNS1 ZNF317 HECTD2 ST6GAL2 ATAD2 SH3GLB1 CD47 CDK5RAP2 LRRC8B ZMAT3 MNAT1 B4GALNT3 LACTB2 CREB3L2 RALGAPB PDE10A ANKRD36C DMXL1 HSPA4L TCEAL2 SERPINB2 ZBTB41 UBASH3B PARP8 NHEJ1 SNX2 RALGPS2 CNOT6L KLRC1 RASA4B NPTN CDK14 TES ZNF260 FOXD4 SEMA3C TRIM25 ZNF268 VPS13D HAUS7 CABLES2 RDH10 PHLDA1 UBE2F ZNF69 MME NUP214 FER NBAS RFX3 NBEA PIK3R4 PDE6A GRIPAP1 SMPDL3A MCTP1 EVA1C URI1 YY2 KLHL12 AP4E1 BRCA1 ZC3H18 RNF115 PLCB1 RHBDD1 ABCC9 TMTC2 TEAD1 DNAJB5 KDM4C GABRA2 STAC GCNT4 SFR1 POLA1 PLA2G12A SLCO1B1 GTF3C6 SDHC ZCWPW1 FST PTK2 KLHDC10 PER2 TECPR2 METTL9 RSAD2 ASH1L CTSC USP3 CCSER1 HBEGF SLC3A2 ORC3 IL1R1 PDGFRL PIK3C2B CDH2 SPTBN1 PGM3 ZFP82 KAT6B PCYT2 SUPT3H EBPL HERC1 DHX57 SYMPK RAD51B AIG1 LDAH VPS25 MED13 RPS6KC1 SLC27A2 SRRM1 TMEM156 XPC HES1 CCDC186 COL6A3 CASP4 CPEB4 ZMYND11 HERC6 HLA-A

Column: 41598_2025_12415_MOESM5_ESM.pdf-0-Gene_Name
Genes (26): DROSHA DNAJC12 SRRT DICER1 SMAD2 TARBP2 SLC20A1 AGO1 ZNF480 CCDC68 MBNL3 UBASH3B SLC16A14 KATNBL1 RAB27A DDX17 XPO5 NR4A2 AGO2 SRSF3 FLRT3 NPY1R PUS10 PRKRA MAPK4 ADAR

Column: 41598_2025_12415_MOESM5_ESM.pdf-1-NRAD1
Genes (10): SFRP1 GALNT14 PITPNA SRBD1 MGAT5 GAPDH MTM1 RPL29 RNF8 MT-CO1
